Paper: PMC11104379
Source: Rummagene, which extracts columns of genes from supplementary tables. Genes are given as human symbols even where the study used another organism, and not in the table's order.

Column: ccid-17-1111.nxml-Table_1-Gene_ref_Gene
Genes (5): ABCB9, CASP14, KRT16, PEX1, PLEC
